Gene lists read by software from the paper's tables and supplementary files (Rummagene). Names were converted to human gene symbols, whatever the organism studied; row order is not kept.

Genes (64): MT-ATP8, VIM, ESAM, HSP90B1, ZEB1, GOLGB1, TMOD3, TPM4, NUCKS1, NUCB2, HSP90AA1, DYNC1I2, HLA-E, MEIS2, CAVIN2, IL6ST, SPTBN1, ADGRL4, MT-ND4L, DNAJA1, TEK, KTN1, XRCC5, TIMP3, ID2, TM4SF18, MT-CYB, CD34, MT-ND5, HSPA1A, PDIA3, HSP90AB1, TACC1, PABPC1, PECAM1, SLK, CALM1, RAMP3, MT-ND2, NFKBIA, YWHAB, ADGRF5, SOX4, EIF5, CBX3, LIMCH1, GNAI2, HES1, IFITM3, PTTG1IP, PTPRB, CAVIN1, APLP2, UTRN, RNASE1, SYNE2, UACA, SMARCA5, A2M, IGFBP7, PLVAP, MEF2C, FLT1, MT-ATP6
Column: Table_10.xlsx-EC-gene_id
Caption: kidney cell atlas data downloaded from the Gene Expression Omnibus (GSE131685). As shown in **Supplemental Table 10**  DEGs by cell type comparing four IgAN patients with the published scRNA-Seq data of healthy kidney tissues of three human donors downloaded from the Gene Expression Omnibus (GSE131685)  Click here for additional data file

Genes (1901): NBN, DYNLT1, PRRC2A, CAPN5, RO60, CAPZB, SMAD2, MT-ND4, SPINT2, HOOK3, AKR7A3, DNAJA1, PDZK1IP1, CCDC198, MFAP3L, PHF3, ATP5MC1, IGFBP3, CIRSR, SGPL1, GSN, ARG2, SUMF2, RHOF, UCHL1, C11orf58, SLC16A10, JUP, HSPH1, TMED3, ADAR, MSH3, LGALS3, EGR1, PPDPF, UGCG, HSD17B11, NAMPT, PAX2, SLPI, BAG1, HES1, DHRS7, PIP4K2C, IFT27, RPL26, TFAM, CXCL3, CNOT11, RPL36AL, GLTP, KIF12, IFNAR1, PDLIM1, TGS1, MT-ATP8, AKR7A2, KLF10, WDR83OS, NDUFA7, HLA-A, ATOX1, BCAP31, PTGER3, RHBDD2, TGIF2, RPL3, TBL1XR1, TRA2B, SH3BGRL, CHP1, KATNA1, AFDN, BOD1, POLR2K, FZD4, CRYZ, MBOAT7, LYRM9, FMC1, CHMP4A, RPS18, IFT43, ACSM3, CFAP97, RNF181, NDUFS7, TMEM176B, BRCC3, RPL10, HINT1, GLIS3, NOLC1, MOB1A, MT-ND4L, JPT1, USP8, SERP1, EXOC7, RASL11A, GPBP1L1, DYNC1LI2, GCC2, HEG1, ZFYVE21, NAA38, INTS6, PLXNB2, CHPT1, ATRX, SF3B1, SEC22B, ID2, PIGK, G6PC3, NUAK2, AKR1A1, TBC1D1, HOXB3, ACBD3, NOP56, HNRNPD, HOXB5, SORBS2, IER2, SFXN5, S100A4, GSTP1, ZNF644, ATXN7L3B, DECR1, PACSIN2, ADD3, TP53I11, USP47, TXNDC12, CWC22, RPS6KA2, IDH2, NUMA1, ELOB, ITPR2, KCNJ16, CDC37, NUB1, DYNLRB1, HLA-E, RPS4Y1, ESF1, MT-ND2, TCP1, MRPS5, MYH14, SRRM1, IL32, MORF4L1, PBLD, TTC1, PDE4DIP, SPTBN2, CYSTM1, COL4A4, SPCS1, HIPK1, CPLANE1, CLDN8, ISCU, TP53I13, SLC12A1, CYRIB, TGFBR1, ERBB2, UTP23, COIL, RRAGD, QSOX1, RPS12, IMMP1L, CFAP221, TERF2IP, ZNF618, PRDX5, PRDX6, MEAF6, SYNGR2, THRAP3, ATF7IP, OBSL1, CA11, RGL3, SMIM22, MRPS6, GADD45A, ALDOB, NOP58, ZNF844, TINAGL1, FKBP1A, EXOSC8, TAF1D, EIF4A3, HERC2, RPL23, MAP4K3, SH3YL1, MTRFR, HSPA1A, NENF, NDUFA2, PGAM1, ITM2B, ANKRD37, POLR2J, CCN2, RPL32, BORCS7, PFDN2, UBB, NASP, STARD10, CFDP1, RECQL5, LRG1, SLC16A5, ANAPC11, RANBP1, PLLP, PSMA7, NDUFB9, CHMP1B, ALDOA, MGST2, ATF3, KHDC4, NIT2, PSMB1, UBAP2, ZMYM5, NSUN6, SIGIRR, PMAIP1, RASL11B, RGS16, PPP1R10, SDF4, RALB, SIKE1, MYO1C, ATP5MG, REST, YTHDC2, USP10, PPIG, OCIAD2, DNPH1, CTDSP2, MCFD2, DIPK2A, PNN, CSDE1, LSM5, SMIM30, CNPY2, SDC4, SLC44A2, BBS4, VIM, NUCKS1, MPPED2, ZC3H13, RPLP1, PHF13, COMMD6, AMFR, INTS3, CBR4, ERMP1, SMARCA5, ERP29, RAB25, TM7SF3, SLU7, UQCC2, CDC42SE1, TMEM165, AKR1B1, RPL7A, KIF13B, BCLAF1, ABCB1, FAM13A, FBXO9, TXLNG, LAMB3, NUFIP2, CCNI, SAT2, MEF2A, RBIS, MYL12A, IQGAP1, ZNF426, CRIP1, SUB1, RPS27A, NDUFA13, AAMDC, PAPPA, POP5, ATP5MJ, CKAP5, CYFIP2, TOMM5, BAX, SLC26A7, SEMA3B, FOSB, MICOS10, MITF, CDH16, NR4A2, CDKN1B, ZDHHC2, LMAN2, PTTG1IP, JKAMP, PXN, UBC, NPM1, SLC25A4, PLCL2, PNISR, RPL23A, MT-ND3, WBP11, MFF, CAMTA1, CNTRL, CD24, MGLL, NAPRT, TMEM67, TMPO, FNBP1L, FIS1, CLINT1, HSDL2, HSP90B1, CCDC91, MZT2B, MT1F, EEF1E1, EDF1, SMAD5, YWHAZ, MTIF2, PDCD6, NFE2L2, MRPL52, ARF4, PHLDB1, CCN1, NUPR1, MAL2, SFTA2, RBM22, SRSF2, AHNAK, AP1S1, KRT8, TMEM134, PPP2R5E, PIEZO1, IFI27L2, TM2D1, CNDP2, RPAP3, NOP10, SPATA33, CHMP2A, PTPN3, KAT6B, YTHDC1, NDUFB7, MIOX, NBEAL2, OSER1, PTK2, ICAM1, BLOC1S6, RGS2, CISD3, BBOX1, MT-ND6, RPS25, EAPP, CCT2, NDUFB4, MRPL28, PPP1R12A, LRBA, SKAP2, NDUFB10, TSPAN1, CD81, BAMBI, BCCIP, CREB3L1, MINDY1, COA5, SFSWAP, LETM2, CLTB, PCP4, TMEM168, CTTN, RPL34, FUCA1, SRSF3, URI1, PPP1CA, CALM1, MRPL46, GATM, BIRC2, SSRP1, APOE, SPEF2, NAPEPLD, SNCG, UTRN, PLEKHH2, CKLF, H3-3A, XBP1, LGALS1, LITAF, CPVL, ELP5, BCAM, CCDC43, BBLN, ELF5, AQP2, ECHDC2, NDUFB1, SRP14, ZNF638, SSU72, HLA-C, PGGHG, S100A10, CDKN2AIP, SCAMP4, ROMO1, ATP6V1H, PWWP2A, AAK1, HGD, NEDD8, EEF1D, RNF5, ABCF1, EIF1AY, COX17, TENT2, ATF4, CFI, GSE1, TCEA2, CDK6, ESYT2, OGT, DEGS2, GMPR2, PPP1CB, ITPR3, CYB5B, DSP, MLEC, SASH1, CTNNB1, H3-3B, RCAN1, NDUFS1, SKAP1, LHX1, REEP5, FXYD2, BDH2, HOOK2, ST14, SLC71A2, VMA22, UBE2L3, STX12, SUDS3, ETFB, CHCHD7, TRAM1, ITFG1, TOMM20, MDH2, UBXN6, MPHOSPH8, FAAP20, SRSF7, TPM3, NDUFB2, NKTR, NHP2, SRSF1, VPS35, PWP1, RSRC2, SPIRE1, NR1H2, RPS23, HSP90AA1, RPA1, CD151, LOXL4, SENP6, ARHGAP24, HADHA, RPRD1A, MAP1LC3B2, H2AC6, FAT1, ESYT1, HSPA4, UMOD, FAM13B, PSMB3, KDELR2, UGT2B7, ATP12A, ARHGEF12, HPD, RNF149, PFDN5, CAST, PAPOLA, AOC1, ATP5MF, MIA2, B2M, SLC25A6, ATP5MC2, EIF4G3, TARS1, NOL7, AK2, CEP95, TMEM150C, NIFK, KIF22, RPL37A, U2SURP, SLC25A37, RPA3, CISD2, LDLR, LMO3, SCAND1, P4HB, SNRNP70, RAB5C, ZNF503, GNG11, KIAA1143, KANSL1L, RESF1, NSD3, KMT2E, ANTKMT, HMGN2, PAIP2, STRBP, ECPAS, SEC61B, PPP2R1A, KRTCAP2, LYRM2, DMKN, ISYNA1, KCNK3, EPCAM, RPL5, NDUFC1, ZRANB2, SOCS3, RABAC1, TAPBP, SF3B3, SMIM5, RPS10, SFT2D1, RPN1, TLE2, NAP1L1, GLS, RPL18A, EIF6, RAD17, SCIN, VMP1, CCNL1, VKORC1, CDC5L, SUMO1, MDM4, SEM1, MRPL20, SLK, RAB13, TPBG, ATF6B, C1orf122, HNRNPUL2, SMDT1, HSPA5, POMP, RPL28, HGSNAT, AK4, CHCHD5, SHCBP1, MLF2, LCN2, RPS21, PLEKHA2, CBX6, FBXO2, MMP7, AFG3L2, YWHAB, RPS9, YY1, PTPA, CDKN1A, FKBP8, RPL29, CYB5A, HSPB1, TBCA, SERBP1, RBBP6, SLC14A2, ARL5B, YAP1, ARPC4, AKT2, ERAP2, RPS7, PHLDA3, XIAP, SQSTM1, STUB1, RPS29, GSTA1, OAZ1, SDHC, DSG2, SLC44A1, PRKRIP1, TUT7, MTLN, BNIP3L, P3H2, PAFAH1B1, TNFRSF14, HMGN3, KRT18, ARF6, GREM1, BLOC1S1, HNRNPH1, SELENOH, DDT, RASD1, CIB1, SELENOM, RNF213, YBX3, RPL12, ZNF326, TACSTD2, AP1M2, RHOBTB3, APC, AKR1C1, CTSD, RPS15A, MIF, SLC35A3, DNAJC1, FXR1, PRR15, SETD2, ABRACL, CYP20A1, NPNT, SPTLC2, EIF2S2, CDC42SE2, GAPDH, TPD52L1, CES2, CBFB, TRAPPC1, SLC35F5, TNFAIP3, DACH1, SYNCRIP, RLF, LAMP1, CACYBP, STAG2, FXYD4, UQCR10, CALCOCO2, COX4I1, PYURF, HPGD, PKM, GALM, ITGA6, AP3S1, IQGAP2, DEK, RBCK1, OFD1, HLA-B, DNAJA4, TMED2, CNFN, BRK1, RPS15, PTPN11, SLC39A6, EGLN3, AFF1, MRPS34, AURKAIP1, ATP13A3, SCARB2, TFCP2L1, SRGN, NRCAM, LRRFIP2, PCYOX1, ZFR, LSM7, SPTY2D1, CFL1, NDUFC2, MED13L, CYCS, SEC62, FRA10AC1, PCBP2, TTC14, RPL18, UCP2, COX6A1, RPL7, RBM39, CNGA1, FTL, METTL9, PDE10A, FOLR1, PPIB, TMEM123, SPAG7, ERC1, SLC48A1, GLO1, MAL, PPP1R14B, ATP8B1, SKIC3, TUBA1C, EDNRB, ARHGAP18, CDC50B, SPCS2, GLIS2, ZC3H7A, TACC2, NDUFS6, JUNB, STXBP3, PNPLA8, LNX1, COASY, S100A13, ATP6V1G3, MGST3, PAPSS2, MARVELD2, SLC25A25, TCEA1, METAP2, MPZL2, NARS1, PAX8, VAPA, BPTF, RPL13, EIF4A1, WNK1, MT1H, KMT2C, RPL6, TMEM219, DDX17, ARL6IP4, HSPA2, IGFBP5, GET3, NDUFA11, ATP5F1A, AFMID, CLIC1, FGL2, FOSL2, REC8, EPS8L1, SCNN1A, UQCRQ, TFF1, NSUN5, BSG, MRPS15, CDH1, RPL10A, SSNA1, CITED2, ALDH1A3, KANSL1, MRPL55, SH3TC1, TRIP6, AIP, BDP1, NAPA, EI24, RSRP1, COPS6, SRFBP1, TMED10, SLC22A2, PTP4A1, FOS, TRIP11, S100A1, SCFD1, SLIRP, RPL39, WDR1, CADPS2, PRRG4, UPP1, DUSP1, PDK4, USP1, HEBP2, LYPD6B, ADAM17, SELENOT, GALNT3, DDRGK1, SUMO3, ANXA2, ZC3HAV1, EIF3I, ARHGAP29, VGLL1, JUN, PRPF8, TNFRSF11B, RNPC3, ITM2C, SOX9, SNRPD2, TENT5A, ARPC2, PRMT9, RBX1, ADGRF5, SUGT1, PLCXD2, INSIG2, TFPI2, SCCPDH, RYBP, ADH1C, RHOB, FABP1, S100A2, ARRDC3, POLE4, CLDN4, MACO1, SMNDC1, LAPTM4A, CD63, ZFP36L2, TLE5, CPNE3, MED29, ARHGAP5, OST4, RPL35, PDCD6IP, RPL36, GPRC5B, LARS1, ING3, ARF5, GGNBP2, MGMT, LEO1, RHOC, SAMD11, PIGS, NKAP, PDE12, ZNF33A, ACADM, MAP7, DNAJB6, CIAO2B, ARGLU1, SLC5A3, PLEKHB2, UNG, CSRNP1, CCT6A, SREBF2, CGAS, RPS19, IGFBP2, TCIM, PHF14, SMIM10L1, KNG1, PHLDA1, RHPN1, RTN3, PPIA, SLC4A11, KRT19, RPS4X, RAB11B, HLA-DRB1, CTSS, PROM1, PEPD, CAPN1, SPINT1, HOXB8, RMND5B, OPTN, ZBTB44, DEPP1, KIAA0232, VOPP1, BANF1, SATB1, DYNC1I2, CHMP4B, PHACTR1, PHACTR4, TCEAL2, GPX4, HSPD1, EIF3A, ITPRID2, RREB1, VEPH1, CTNNAL1, MECOM, RRAD, MRPL4, ZNHIT1, JAG1, C19orf33, SLC66A3, CD74, NUDT4, XPC, EIF3L, ATP2A3, ZNF711, TNKS2, ING1, RPS28, KIF5B, C2orf68, IAH1, AVPR2, SLC25A29, SH2D3A, MTX1, TMSB4X, SNRPB2, ZFAND2A, FBXO17, RORA, ROCK2, XRN2, LAMTOR4, SPSB3, KIAA0040, TMEM256, TEX264, PDCL3, TMEM258, SOX4, CMPK1, PRELID1, ORMDL3, STC1, GLA, RNF44, TAX1BP3, VAMP2, CNOT12, NDUFB11, PISD, ASS1, RNF19A, ADAM10, SH3GLB1, PABPC1, CSNK2B, NTN4, PFKL, RPL8, PCSK1N, SGPP1, MRPL41, RPL22, SLC16A3, MT-CO2, EEIG1, CSNK1A1, MSRB2, STK24, SPR, COPS9, HTATIP2, SGK1, POLR2L, SAR1B, CDK18, CST3, EMX2, TALDO1, THUMPD1, C19orf53, GDF15, SMAD3, EPHX1, NDUFV3, TSPAN12, HP1BP3, DDAH1, MAFF, AGRN, EHF, CAPG, MED21, BRWD1, NDUFS8, ENO1, TPM4, TBL1X, CCDC12, ATP5F1D, USP53, ZFTRAF1, PAF1, CORO1B, TM9SF3, TCERG1, UBL5, ATP6AP1, ACIN1, MAP1LC3B, TMEM59, PDIA3, CNBP, PAQR7, PCF11, TPM1, TMEM9B, SLC38A1, CENPC, RBM25, TMEM259, MYLIP, TIMMDC1, SEMA4A, KIF3A, ABHD5, UBA1, CASP8AP2, DLD, HNRNPU, WWC2, IQUB, REV1, GPX3, CD82, MRPL57, SCAPER, TMEM14C, MIA3, CHURC1, MT2A, ARRDC1, SBDS, SDCBP, SPPL2A, KRTCAP3, NPM3, MMP24OS, ACAT1, CRIM1, HSPA6, TRAPPC6A, TRIOBP, HIPK2, REV3L, XAB2, MIDN, TBX2, RSL1D1, CXCL1, ABHD11, CLU, PNKD, TOPORS, ZRSR2, TMSB10, PCDH7, RPS17, GATA3, H2AZ2, SMARCC1, ZNF181, CTNND1, ACY3, NDUFA3, SLC44A4, ITLN1, SLCO4A1, STAT1, CHMP5, MTHFD2L, PTPRN2, ZFP36, RBMXL1, LIPH, RB1CC1, LENG8, TXNIP, IFT74, ZNF486, DNAJB1, SNRPD1, WASL, GIGYF2, CALR, PPA2, ANKRD12, TSPO, ZMYND11, SLC45A4, AGPAT2, BTG2, SDHD, MNS1, PLEKHG3, BICC1, KLF6, CA12, GTF3C6, DHCR24, MAFK, PPP1R15A, YLPM1, S100A11, ZC3H14, DNAJC25, MIB2, CALB1, ZCCHC17, MET, TSTD1, ACYP1, FAM199X, HNRNPH2, MRPL1, FAM20C, TC2N, NFKBIA, NEDD4L, SNX2, ATP1A1, ZNF428, PARK7, SRP9, TMEM147, IMP4, MRPS18B, SLC8A1, CRIP2, STIP1, UBE2Q1, CDC50A, GNS, YIF1A, LARP7, IER5L, MYADM, IER3, RPS11, NUMB, EZR, NDUFV2, MAGI3, GRB2, TMEM141, LCMT1, PIBF1, ARF3, H2AJ, HSPA1B, KBTBD2, SERPINH1, AKAP9, PSD4, OVOL1, TSPAN6, DPEP1, ZNF33B, VPS36, ERH, PGLS, MAP3K21, GRN, IRF1, LACTB, EIF3G, AQP3, DYNC2I1, NDUFS5, TPR, ADI1, CNKSR1, CDK10, THSD7A, ATP6V0E1, KDM5B, ANKRD13A, WAPL, ING2, MUC1, ACTN4, KIFC3, HNRNPDL, SSR4, ATP5MK, TENT4B, JMJD1C, ASCC2, HOXB6, PRPF40A, AUP1, FNBP4, C6orf132, HLA-DMA, KCP, TCF12, TTC3, TMEM205, H4C3, CLK1, SLC25A38, COTL1, SELENOS, CAPZA1, SSBP1, STK4, NIPSNAP2, MACC1, CCDC47, ARHGDIB, MRPL18, NBDY, RPL11, UBQLN1, POLR2F, PXYLP1, NCKAP1, NDUFA5, FAM133B, MYSM1, SLC52A3, TIFA, TRIM44, MT1G, PNRC2, PHPT1, COBLL1, GLYAT, MSRA, VDAC1, XPA, ATP6V0D2, ARID4A, TRMT112, PKIA, MT-ND5, NDUFAF8, GIT2, COMT, ARPC1B, SMC6, UBA5, SUCLG1, GCHFR, TAF10, CHTOP, FASTK, CDK5RAP3, EPRS1, EIF2AK2, THOC2, BTG3, NFIB, TMED9, ISOC2, MAOA, CEBPD, MAFB, SH3BGRL3, TCAF1, ARID1B, RPS14, ACADVL, SNRPF, GCNT3, BIRC3, GPX1, DDAH2, C5orf24, CFAP298, ST13, SLC16A4, MAN1A2, MRPL51, CD47, PDZK1, ITGA3, NFKBIL1, SH3BP2, HSPG2, NCSTN, CAPNS1, PET100, CDKL2, KRAS, COX14, RER1, H1-4, ATP5F1E, TRIR, KDSR, UBE2S, RBBP8, SRP72, PRPF38B, GSTO2, SCAF11, YDJC, CD99, ATP1B1, RPS27L, DENR, POLR2I, SH3BP5, RAD21, RAPGEF3, UQCRC1, PICALM, ACBD5, SYPL1, PIN4, TMBIM4, N4BP2L2, HEXIM1, RDX, PFN2, UFSP2, CLDN7, IDH3G, ASAP2, FOXQ1, RAB17, NUCLEOLIN, GUK1, HOXB2, GNL3, NFAT5, MPST, RBM6, CYBA, PPM1B, TM9SF2, COX6B1, EDN1, CHORDC1, FDFT1, CCDC174, KLF5, TUBB, FUBP1, BAG3, HSD11B2, TCEAL9, SMIM26, OGA, COX7A2L, NACA, CXADR, SREK1, CSTF3, GCSH, PER1, LRRFIP1, RIF1, PTPN13, CEP162, POGZ, PRRC2C, RAB14, SEC61G, ADAMTS1, RASSF7, MT-ATP6, SOCS2, ZCRB1, VEGFA, BRD4, NCOR1, SHISA5, TGFBR3, TUSC3, CHD4, GANAB, USP22, HSPA4L, TSPYL1, COPS2, AP1G1, POR, PPP4R2, WDR6, SLCO3A1, ILF3, AQP7, TMC5, SPATS2, MYL6, WBP2, DFFA, SETX, TLE3, DNAJB4, NFKBIZ, PCK1, FAU, PIGQ, ASCC3, MCL1, FXYD5, MAP9, HELLS, NDUFB8, DAZAP1, CERT1, HDAC2, GADD45G, SAV1, UQCC3, CD164, HSD17B10, PFKP, ABO, ASAH1, RRAS, SYNJ2BP, SFPQ, TPT1, MAP4, FAM162A, MAT2A, ACTB, VPS28, IGFBP7, HOMEZ, PDXK, MGP, LMO4, TMA7, DDX24, MID1IP1, LAMA5, RAB11A, PRSS22, EFHD1, TMEM230, MTUS1, CLTC, SERF2, CRYAB, WASHC1, ACTG1, COX7A2, ACO2, DCDC2, ATF6, METRNL, KCNJ1, ARHGEF35, NDUFB3, NCOA7, SLC17A5, TMEM116, UQCR11, PSENEN, UBXN4, EBAG9, PRXL2B, ASH1L, PPP2R3A, SSB, DDB1, HNMT, COX5B, SF3B2, VAMP8, PFKFB3, ACTR2, LCORL, UBA52, ANXA11, PEF1, NPTN, SH3KBP1, RBP5, COX7C, SLC4A4, RPL38, HOOK1, NCBP2AS2, IFIT3, USP16, SRGAP3, ITSN1, ERO1A, SPG21, KPNA4, EPS8L2, DDR1, ZNF106, MRPS21, CSTB, AMD1, ZNF331, SLC3A2, ZNF24, NICOL1, BTG1, HOXB9, CAMK2D, CD2AP, GOLPH3, PPP1R35, HSPA8, UBAP1, TUG1, CWC25, SYAP1, VPS53, GSTK1, CSNK2A1, ID1, PCBD1, RNASEH2C, S100A6, RBM8A, TUT4, DNTTIP2, UBE2I, POLR1F, PCSK7, PPL, PSME1, TRPV6, INPP5J, CISH, AMN, CA2, SDC3, TJP3, PLAAT3, DDIT3, FAH, GOLGA4, TIPARP, TGIF1, GOLIM4, PLPBP, CEP295, DGUOK, NHLRC2, EEF1A1, CAPS, MIMS2, FXYD3, ADM, DDX46, COPE, SORT1, RSL24D1, CRYL1, RPF2, CXCL2, MT1E, EIF5, SLC7A1, DNAJC8, LAMB1, ITGAV, BCL3, NR2F2, RPL13A, TMEM52B, RPL36A, SPTAN1, RRM2B, TAX1BP1, SNRPG, MYO10, TRPT1, GPRC5C, NUCB2, SSR1, PFN1, DNM2, KSR2, HBEGF, PABPN1, SRPRA, ZNF43, ACAA1, ECHS1, ZDHHC9, ARPC3, TFAP4, PAICS, CBR1, SAT1, TBC1D9, TUFM, RPL19, MYL6B, TFDP2, AGPAT5, COPB2, EIF2AK4, RBPMS, CHPF, DIS3, IGSF8, EPS8, KLF4, LCN12, GINM1, CCPG1, SHOC2, TAF15, HCFC1R1, CREM, NOL8, RPSA, SEC11A, PRR13, SOCS1, RPS5, RPL17, EGR2, PIN1, ANKRD26, CDC37L1, DCXR, GTF2I, ARFGAP2, FERMT2, EFNA1, IST1, QTRT1, TMEM54, ARL4A, TNFRSF12A, PIK3R1, VASN, LDHB, CUL5, MCRIP2, SECISBP2L, JMJD6, CEP350, ZNF91, PMF1, ZNF292, RAB18, HSP90AB1, KLF9, UQCRB, SYNGR1, TMEM50A, PPIL4, CUTA, MVP, XRCC5, TECR, TMEM213, GOLGB1, C1orf56, BHLHE40, CD9, C1GALT1C1, CCDC107, LAMTOR5, ZFAND3, GMNN, NIPBL, ITSN2, KIF3B, HSPE1, CBX1, VEZF1, KCNJ13, ZC2HC1A, CEMIP2, ITGB1, SKIL, SYK, ZMAT2, RPL35A, PTGS1, SLC26A4, RDH10, APP, LSM4, HIF1A, B4GALT1, GBP3, NRDC, ADIRF, TAF1B, HOXB4, OAF, ABCC5, NDUFA10, KCNJ15, RPL41, RHCG, RPAP2, PCM1, CARHSP1, HSPA9, LAMB2, OTULINL, TOP6BL, CDKN1C, KMT2A, SERPINB6, ATP1B3, ATG14, PRDX1, VAV2, ARID4B, RPS8, MIER1, POU3F3, ATP6V0D1, PPP1R3B, HSD17B12, COMTD1, CCDC181, SSBP4, MT1X, NME3, TOR1AIP2, HAGH, ARMCX2, TRIM24, SERTAD1, ZBTB20, WFDC2, PAXX, H1-0, DRAP1, BRD2, SLC35B4, PTGER1, MTSS1, DUSP6, LASP1, ARHGDIA, KRT7, ELF3, TOX, GADD45B, COL18A1, CCDC124, CWC15, MT-CYB, ALB, FAM169A, LMAN1, SORD, CAPZA2, HTATSF1, RYK, SPRY1, FKBP2, INSR, SCARA3, PCNA, RPS19BP1, ACSL4, GGA1, SNU13, FRG1, SINHCAF, KRR1, PNRC1, BAZ1B, RASAL1, PHF20L1, ATP6V0B, PRKAR1A, CHMP2B, LGALS2, CBX3, ALAS1, SMIM24, KHK, TSC2, TRIM22, ATP5ME, C19orf25, PSME2, SEPHS2, MRPS11, NFATC3, REX1BD, SPAG9, FOXO3, TMEM14B, ICE1, TMEM160, DPM3, PSME3IP1, LAMTOR2, NEMF, SLC4A7, RPLP2, RIPK2, GADD45GIP1, YME1L1, HLA-DRA, SDHA, CD83, PLEC, ARSD, LGALS3BP, EEF2, HMGCS2, PPP2R2A, BBS2
Column: Table_10.xlsx-PC-gene_id

Paper: PMC8085501 (part 1 of 12)
